Paper: PMC11948044
Source: Rummagene, which extracts columns of genes from supplementary tables. Genes are given as human symbols even where the study used another organism, and not in the table's order.

Column: ADVS-12-2411719-s001.docx-3-Gene
Genes (7): SLC2A2 EGR1 ECT2 CCND1 GAPDH OTC ALDOB
